Paper: PMC12278038
Gene lists read by software from the paper's tables and supplementary files (Rummagene). Names were converted to human gene symbols, whatever the organism studied; row order is not kept.

Column: PRCA-19-e70011.nxml-TABLE_2-Gene_name
Genes (9): AHCYL2 CES1 CLTB CYB5A DYNLL2 HAPLN1 PFDN6 PSMD4 RCN2

Column: PRCA-19-e70011-s001.xlsx-Table_S1-Unnamed_1
Genes (862): A1BG A2M AARS1 ABHD10 ABHD14B ABLIM2 ACAA2 ACADVL ACAT1 ACAT2 ACE ACO2 ACTA1 ACTG1 ACTN1 ACTN4 ACTR1A ACTR1B ACTR2 ACTR3 ADD1 ADD3 ADH5 ADIRF AFDN AFM AGT AHCY AHCYL2 AHNAK AHSG AK1 AK3 AKAP12 AKR1A1 AKR1B1 AKR1C3 AKR7A2 ALAD ALDH1A1 ALDH1A3 ALDH2 ALDH6A1 ALDH7A1 ALDH9A1 ALDOA ALDOC ALPL AMBP ANP32A ANXA1 ANXA11 ANXA2 ANXA4 ANXA5 ANXA6 ANXA7 AP2A2 AP2B1 APEX1 APOA1 APOA2 APOA4 APOC3 APOD APOE APOH APRT ARF3 ARHGDIA ARHGDIB ARL3 ARL6IP5 ARPC1A ARPC2 ARPC3 ARPC4-TTLL3 ARPC5 ASAH1 ASPH ASPN ATIC ATL3 ATP1A1 ATP1B1 ATP5F1A ATP5F1B ATP5F1C ATP5F1D ATP5MF-PTCD1 ATP5PB ATP5PD ATP5PF ATP5PO ATP6V1A ATP6V1B2 AZGP1 BANF1 BASP1 BDH2 BGN BLVRA BLVRB BPGM BPNT1 C1QBP C3 C4A C7 C8B C9 CA1 CA2 CACNA2D2 CALB1 CALD1 CALM3 CALR CALU CAMK2D CAND1 CANX CAP1 CAPG CAPN1 CAPN2 CAPNS1 CAPZA1 CAPZA2 CAPZB CARHSP1 CAT CAVIN1 CBR1 CBX1 CCT2 CCT3 CCT4 CCT5 CCT6A CCT7 CCT8 CD81 CD9 CDC42 CDC42EP4 CES1 CETN2 CFB CFH CFHR1 CFI CFL1 CFL2 CHCHD2 CHCHD3 CIRBP CKB CLEC3B CLIC1 CLTB CLTC CLU CMPK1 CNDP2 CNN2 CNN3 CNP COL14A1 COL18A1 COL1A1 COL1A2 COL21A1 COL4A1 COL6A1 COL6A2 COL6A3 COPE COPS4 CORO1B CORO1C COTL1 COX5A COX6B1 COX7A2 CP CPNE1 CPNE3 CPPED1 CRABP1 CRIP2 CRK CRMP1 CRYAB CRYZ CS CSNK2B CSRP1 CSTB CTNNA1 CTNNB1 CTNND1 CTSB CTSD CUTA CXADR CYB5A CYB5R3 CYFIP1 CYP1B1 DBI DBN1 DBNL DCN DCTN1 DCTN2 DDAH1 DDAH2 DDOST DDT DDX1 DDX17 DDX39B DECR1 DHX9 DIABLO DKK3 DLAT DLD DLST DNPEP DNPH1 DPT DPYSL2 DPYSL3 DSTN DUT DYNC1H1 DYNC1LI2 DYNLL1 DYNLL2 DYNLRB1 ECH1 ECHS1 ECI1 ECI2 EEF1A1 EEF1B2 EEF1D EEF1G EEF2 EFEMP1 EFEMP2 EHD1 EIF4A1 EIF4A2 EIF4H EIF5A ELOC EMILIN1 EMILIN2 ENO1 ENO2 EPB41L2 EPB41L3 ERLIN2 ERP29 ERP44 ESD ESYT1 ETFA EZR F12 F2 FABP5 FAH FBLN1 FBLN2 FBN1 FBXO2 FERMT2 FGA FGB FGG FH FHL1 FKBP1A FKBP2 FKBP3 FLNA FLNB FMOD FN1 FSCN1 FUBP1 FUS G6PD GANAB GAPDH GATD3 GC GCSH GDI1 GDI2 GGT5 GJA1 GLO1 GLOD4 GLUD1 GMFB GNA11 GNAI1 GNAI2 GNAI3 GNAS GNB1 GNB2 GNG12 GNPDA1 GORASP2 GOT1 GOT2 GPC4 GPI GPX1 GPX3 GRHPR GSN GSR GSTK1 GSTM1 GSTM2 GSTM3 GSTO1 GSTP1 GSTT1 H1-10 H1-2 H1-4 H2AX H2AZ2 H2BC15 H2BC26 H3-3B H4C1 HADH HADHA HADHB HAPLN1 HBA1 HBB HBD HBG2 HDHD2 HEBP1 HEBP2 HEXB HIBADH HINT1 HLA-A HMGB1 HNRNPA0 HNRNPA1 HNRNPA2B1 HNRNPA3 HNRNPC HNRNPD HNRNPDL HNRNPF HNRNPH1 HNRNPH2 HNRNPH3 HNRNPK HNRNPL HNRNPM HNRNPR HNRNPU HP HP1BP3 HPRT1 HPX HRG HSBP1 HSD17B10 HSD17B4 HSP90AA1 HSP90AB1 HSP90B1 HSPA12B HSPA1B HSPA2 HSPA4 HSPA5 HSPA8 HSPA9 HSPB1 HSPD1 HSPE1 HSPG2 IAH1 IDH1 ILF2 ILF3 ILK IMMT IMPA1 IPO5 IQGAP1 ISOC2 ISYNA1 ITGAV ITGB1 ITIH1 ITIH2 ITIH4 IVD KCTD12 KHDRBS1 KHSRP KNG1 KPNB1 LAMC1 LAMP1 LAMTOR5 LANCL1 LAP3 LDHA LDHB LGALS1 LGALS3 LGALS3BP LHPP LIMCH1 LMNA LMNB1 LMNB2 LOC102723407 LRG1 LRP1 LTA4H LUM LXN MACROH2A1 MACROH2A2 MAP1B MAP4 MAPK1 MAPK3 MAPRE1 MARCKS MATR3 MBP MDH1 MDH2 MECP2 METAP2 MGST3 MICOS13 MIF MME MPI MPST MPZ MRC2 MSN MTAP MTHFD1 MTPN MX1 MXRA7 MYDGF MYH10 MYH9 MYL12A MYL6 MYL9 MYO1C MYO6 MYOF NAP1L1 NAP1L4 NAPA NDRG1 NDRG2 NDUFS1 NEFH NEFL NEFM NES NIBAN2 NIT2 NME1-NME2 NONO NPEPPS NPM1 NSFL1C NT5C NUCB1 NUCLEOLIN NUDT4 NUDT5 NUMA1 NUTF2 OGDH OGN OLA1 OLFML1 OLFML3 OMD ORM1 ORM2 OTUB1 OXCT1 P4HB PA2G4 PABPC4 PADI2 PAFAH1B1 PAFAH1B2 PAICS PARK7 PARP1 PARVA PC PCBP1 PCBP2 PCMT1 PCOLCE PCYOX1 PDCD6 PDCD6IP PDHA1 PDHB PDIA3 PDIA4 PDIA6 PDLIM1 PDLIM5 PDXK PEA15 PEBP1 PFDN2 PFDN6 PFKL PFKM PFN1 PFN2 PGAM1 PGD PGK1 PGLS PGLYRP2 PGM1 PGRMC1 PHB1 PHB2 PHGDH PHPT1 PKM PLCD1 PLEC PLG PLIN3 PLS3 PNPO POGLUT3 POSTN PPA1 PPA2 PPIA PPIB PPIL3 PPP1CB PPP1R7 PPP2CA PPP2R1A PPP2R2A PPP3CA PPP3R1 PPT1 PRDX1 PRDX2 PRDX3 PRDX4 PRDX5 PRDX6 PRELP PRKAR1A PRKAR2A PRKCSH PRNP PRPF19 PRPH PRPS1 PRX PSAP PSMA1 PSMA2 PSMA3 PSMA4 PSMA5 PSMA6 PSMA7 PSMB1 PSMB2 PSMB3 PSMB4 PSMB6 PSMC3 PSMC4 PSMC5 PSMC6 PSMD1 PSMD12 PSMD13 PSMD4 PSME1 PSME2 PTBP1 PTGES3 PTGR1 PTN PTPA PTX3 PURA PYGL QDPR RAB11B RAB14 RAB1B RAB5B RAB5C RAB6B RAB7A RAC1 RACK1 RAD23B RAN RANBP1 RAP1B RBBP4 RBM3 RBMX RBP1 RBP4 RCN1 RCN2 RFTN1 RHOA RNH1 RNPEP RPA3 RPE RPL10 RPL10A RPL11 RPL12 RPL13 RPL14 RPL17 RPL18 RPL22 RPL23 RPL24 RPL27 RPL27A RPL3 RPL30 RPL36 RPL4 RPL5 RPL6 RPL7 RPL7A RPL8 RPL9 RPLP0 RPLP1 RPLP2 RPN1 RPN2 RPS12 RPS15 RPS16 RPS17 RPS19 RPS2 RPS21 RPS24 RPS25 RPS26 RPS27A RPS3 RPS3A RPS4X RPS5 RPS6 RPS7 RPS8 RPSA RRBP1 RSU1 RTCB RTN4 RTRAF S100A10 S100A11 S100A13 S100A16 S100B SAMHD1 SARS1 SART3 SCARB2 SCIN SCRN2 SDHA SDHB SDR39U1 SEC13 SEC23A SELENBP1 SEPTIN11 SEPTIN7 SERPINA1 SERPINA3 SERPINA6 SERPINA7 SERPINB1 SERPINB6 SERPINB9 SERPINC1 SERPIND1 SERPINF1 SERPINF2 SERPING1 SERPINH1 SET SF3B3 SFPQ SH3BGRL SH3BGRL3 SH3GL2 SKP1 SLC25A3 SLC25A6 SLC4A1 SNCA SND1 SNRPD1 SNRPD3 SNRPE SNRPF SOD1 SOD2 SORBS2 SPTA1 SPTAN1 SPTB SPTBN1 SRI SRP14 SRP9 SRSF1 SRSF2 SRSF3 SRSF7 SSB SSBP1 ST13 STAT1 STIP1 STOML2 SUB1 SUCLG1 SULT1A1 SURF4 SYNCRIP SYNM TAGLN TAGLN2 TALDO1 TARDBP TBCA TBCB TCP1 TF TFG TGFBI TGM2 TINAGL1 TJP1 TKT TLN1 TLN2 TMED7-TICAM2 TMED9 TMOD3 TMPO TMSB4X TMT1A TNC TNS3 TPD52L2 TPI1 TPM1 TPM2 TPM3 TPM4 TPP1 TPT1 TRIM2 TRIM28 TSN TTR TUBA1A TUBA1B TUBA1C TUBB TUBB2B TUBB3 TUBB4B TUBB6 TUBB8 TUFM TXN TXNDC17 TXNDC5 TXNRD1 TYMP UBA1 UBE2L3 UBE2N UBE2V1 UCHL1 UFM1 UGP2 UQCRB UQCRC1 UQCRC2 UQCRFS1 USP5 VASN VAT1 VBP1 VCAN VCL VCP VDAC1 VDAC2 VIM VPS35 VTN WARS1 WDR1 XRCC5 XRCC6 YWHAB YWHAE YWHAG YWHAQ YWHAZ
